Paper: PMC12541563
Source: Rummagene, which extracts columns of genes from supplementary tables. Genes are given as human symbols even where the study used another organism, and not in the table's order.

Column: IJC-157-2619-s001.pdf-28-Unnamed_1
Genes (17): ANLN, ARHGAP11B, ASPM, ATAD2, BRCA2, BRIP1, CENPK, CIT, DIAPH3, FANCI, HELLS, KIF4A, MELK, NCAPG2, POLQ, SMC4, TPX2

Column: IJC-157-2619-s001.pdf-28-Unnamed_2
Genes (16): ABCC4, ACACA, CAMKMT, CD46, CMSS1, DDX10, FARSB, FHIT, GMDS, GPHN, MTHFD1L, NDUFAF2, PUM3, PUS7, TBC1D4, WDR43

Column: IJC-157-2619-s001.pdf-29-C21orf58
Genes (18): ANXA3, ATAD5, BARD1, CDK1, CENPE, CENPF, CENPP, DTL, EZH2, KIF11, KIF14, KIF18B, KIF23, KNL1, NUSAP1, PKP4, RBL1, XRCC2

Column: IJC-157-2619-s001.pdf-29-FNDC3B
Genes (18): CDC42BPA, COX4I1, CYP3A5, EXT1, FTL, HLA-A, INPP4B, MIF, MYOF, PLA2R1, PPARG, PPIB, SAMD4A, SGK2, SPINT2, TFF3, UBA52, WSB1

Column: IJC-157-2619-s001.pdf-29-PROX1
Genes (18): APBB2, CAB39L, CCSER2, CHRM3, IMMP2L, ITGA6, LRMDA, MME, PATJ, PROM1, RGMB, SATB2, SEMA3C, STARD13, TSPAN5, UTRN, VAV3, ZBTB20

Column: IJC-157-2619-s001.pdf-29-SMYD3
Genes (18): BZW2, CCSER1, DDX21, ETS2, HSPD1, IARS1, IMMP2L, LRPPRC, MDN1, PLCB4, PRKDC, PTPRN2, SAMD12, SCFD2, SND1, TFF3, TSEN2, XPO4

Column: IJC-157-2619-s001.pdf-30-GTSE1
Genes (11): BUB1B, DNA2, E2F7, KNTC1, MKI67, MMS22L, NDC80, NUF2, POLA1, RRM2, SRGAP1

Column: IJC-157-2619-s001.pdf-30-DST
Genes (11): ABCC3, ADAM9, B2M, ERBIN, GSTP1, KRT18, MACC1, PRAP1, SPAG9, SSR4, TMSB4X

Column: IJC-157-2619-s001.pdf-30-TOX3
Genes (11): CDK6, CRYBG1, DENND4C, FARP1, FGGY, FHIT, PAM, PDZRN3, PLCG2, PTPRN2, SEMA3A

Column: IJC-157-2619-s001.pdf-30-MAML3
Genes (11): CEMIP, ERN2, MECOM, PIP5K1B, RALGAPA2, SLC4A7, TASOR2, TMTC2, TRABD2A, TRPM3, VWA8

Column: IJC-157-2619-s001.pdf-32-Unnamed_6
Genes (6): CTNNB1, FAT4, KRAS, NALCN, NPR3, OBSCN

Column: IJC-157-2619-s001.pdf-33-Unnamed_4
Genes (7): APC, CSMD1, DSP, ERBB3, KRAS, NALCN, TP53

Column: IJC-157-2619-s001.pdf-34-Unnamed_4
Genes (9): APC, DNAH1, FAT4, FBXW7, FSIP2, KRAS, SMAD4, TP53, TTN

Column: IJC-157-2619-s001.pdf-35-Unnamed_4
Genes (5): APC, DSP, FBXW7, NRAS, OBSCN

Column: IJC-157-2619-s001.pdf-36-Unnamed_3
Genes (5): APC, DNAH1, FSIP2, NALCN, NPR3

Column: IJC-157-2619-s001.pdf-37-Unnamed_6
Genes (6): CSMD1, KRAS, NALCN, OBSCN, TP53, TTN

Column: IJC-157-2619-s001.pdf-38-Unnamed_4
Genes (7): APC, CSMD1, DSP, ERBB3, FAT4, KRAS, NPR3

Column: IJC-157-2619-s001.pdf-39-Unnamed_3
Genes (8): APC, DNAH1, FAT4, FBXW7, FSIP2, NALCN, TP53, TTN

Column: IJC-157-2619-s001.pdf-40-Unnamed_5
Genes (6): APC, DSP, FBXW7, KRAS, SMAD4, TP53

Column: IJC-157-2619-s001.pdf-41-Unnamed_4
Genes (7): APC, FAT4, FSIP2, NPR3, NRAS, OBSCN, TP53
